Paper: PMC7396636
Gene lists read by software from the paper's tables and supplementary files (Rummagene). Names were converted to human gene symbols, whatever the organism studied; row order is not kept.

Column: fphys-11-00678.nxml--Gene_names
Caption: significantly differed between background and 21st day of HDBR without the use of countermeasures (**Table 1**)  Proteins are significantly different from the summary background during head-down bed rest without countermeasures (HDBR) and with resistive vibration exercises (HDBR+RVE)IGKCAMBPF2AFMC6GPX3CFIBCHEAGTCPSERPINC1PCYOX1MCAMSERPINF2APOECPN1C4AC5ITIH4ITIH2PROS1SERPIND1SERPINA4HPC1QBIGHG1FGAFGGFGBC1QCAPOMAZGP1IGHG2APOA1MST1ECM1C1SITIH3KLKB1CFBGPLD1ATRNPLGGC
Genes (41): C5 GPLD1 C6 AFM AMBP C4A CFB ITIH3 APOE C1S PLG BCHE PROS1 GPX3 C1QC FGA CPN1 MST1 AGT MCAM FGG FGB CP SERPINA4 C1QB ITIH4 KLKB1 GC SERPINF2 ATRN APOA1 PCYOX1 SERPINC1 ECM1 ITIH2 HP AZGP1 CFI APOM F2 SERPIND1
